Paper: PMC3236400
Source: Rummagene, which extracts columns of genes from supplementary tables. Genes are given as human symbols even where the study used another organism, and not in the table's order.

Column: OBGYN2011-436936.nxml--PRRs
Caption: [6]. The presence of TLRs and NODs in the genital tract is reported in **Table 1**  Presence of Toll-like receptors (TLRs) and nucleotide-binding oligomerization domains (NODs) in the genital tractIn vivoTLR2TLR4TLR9NOD1NOD2
Genes (5): NOD1, NOD2, TLR2, TLR4, TLR9
